Paper: PMC11141940
Gene lists read by software from the paper's tables and supplementary files (Rummagene). Names were converted to human gene symbols, whatever the organism studied; row order is not kept.

Column: jciinsight-9-167598-s174.pdf-0-Gene
Genes (13): IGHMBP2, TSPAN18, LRP5, RASAL2, ACCSL, RTN3, TIGD3, DPF2, SLC1A2, ESRRA, LTO1, MAP3K11, MADD

Column: jciinsight-9-167598-s174.pdf-3-Gene
Genes (17): YWHAZ, HLA-E, TAB1, YWHAH, RAPGEF6, ARHGEF7, BUB1B, YWHAG, HGSNAT, YWHAE, YWHAQ, SYT3, PROM1, LRP4, YWHAB, STRN, ALDH1A2

Column: jciinsight-9-167598-s174.pdf-4-ARHGEF10
Genes (18): GNAI1, GNAI3, URB1, UNC45A, USP9X, TMEM41B, FGFRL1, PLAGL2, SSRP1, GNB2, STAT1, PPP4R2, SLC25A10, RAB21, FLG, RPAP3, GNB1, BAG5

Column: jciinsight-9-167598-s174.pdf-6-Gene
Genes (11): INS, SOX9, PDX1, MADD, NKX6-1, MAFA, PCSK1, CPE, NKX2-2, PPIG, PCSK2

Column: jciinsight-9-167598-s176.xlsx-Supplementary_Table_3-Unnamed_4
Genes (103): PROM1, HGSNAT, LRRK1, TBC1D15, RBSN, ARHGEF10, GNAI2, SAFB, ANKRD28, USP9X, TAB2, SPOUT1, LRP4, STAM, FLG, PRKACA, RBM33, PPP2CB, ALDH1A2, ENTR1, BANF1, CORO6, CARMIL3, PIP4K2C, HERC1, TMEM41B, TRPC5, AIF1L, CDHR3, PPP2R3B, GNAI3, PABPN1, WDR1, CRYBG3, GNB1, ARHGEF7, CD59, PRADC1, GNB2, GNAI1, GIT1, RAB21, BAG5, SYT3, STAT3, DNAAF10, CSDE1, GNAS, SLC25A13, CAST, PAK4, PLAGL2, STAT1, NEK9, GNG12, YWHAB, FGFRL1, SLC25A10, TAB1, YWHAQ, PPP6C, POLDIP2, ASAP3, MECOM, HLA-E, CAMSAP1, HAGH, RPAP3, DMAP1, ENGASE, SSRP1, YTHDF3, MADD, WNK1, TTN, YME1L1, UNC45A, YEATS4, YWHAG, STRN, BUB1B, YWHAE, SYT9, ABHD10, YWHAH, URB1, TACC3, PPP4R2, CASP10, TPRG1L, YWHAZ, CNN2, PPP1R10, RAPGEF6, RDX, SRPRB, SRGAP2, PPP6R3, MALSU1, ADD3, RABAC1, WDR11, FERMT2

Column: jciinsight-9-167598-s178.xlsx-Annotations_of_MADD_interactors-Supplemental_Table_6_Annotations_of_the_protein-protein_interaction_partners_of_MADD
Genes (102): CD59, TACC3, PPP2CB, SRGAP2, PIP4K2C, UNC45A, RBSN, ALDH1A2, PRKACA, GNB1, STAT3, RDX, DNAAF10, PABPN1, HGSNAT, HERC1, PRADC1, GNAI1, YEATS4, YWHAH, CAMSAP1, ENGASE, AIF1L, PAK4, GIT1, ARHGEF7, WDR11, ADD3, STAT1, PPP6R3, FERMT2, WDR1, ASAP3, SRPRB, ENTR1, BUB1B, YWHAE, CARMIL3, GNAI3, DMAP1, PPP1R10, LRP4, BAG5, CNN2, TBC1D15, PPP2R3B, POLDIP2, CSDE1, CORO6, SSRP1, USP9X, FGFRL1, PPP4R2, GNB2, GNAS, PROM1, MECOM, STAM, CASP10, SYT9, CRYBG3, GNG12, STRN, TAB2, PPP6C, TMEM41B, ARHGEF10, RAB21, YWHAZ, NEK9, BANF1, MALSU1, URB1, SPOUT1, YTHDF3, YWHAQ, CAST, HLA-E, TAB1, PLAGL2, RABAC1, CDHR3, TRPC5, RBM33, WNK1, TPRG1L, YWHAG, ANKRD28, HAGH, SLC25A10, ABHD10, YWHAB, GNAI2, SYT3, RAPGEF6, TTN, SLC25A13, FLG, YME1L1, SAFB, LRRK1, RPAP3
